Paper: PMC6402543
Gene lists read by software from the paper's tables and supplementary files (Rummagene). Names were converted to human gene symbols, whatever the organism studied; row order is not kept.

Column: NIHMS78109-supplement-Dataset_1.xls-Table3-Unnamed_1
Genes (503): ATP2A2 PRKAA1 EEF1A1 CAD NASP CDC42BPA CHCHD3 CDK9 TAOK3 MDN1 CLTB CIT CDC42BPG EPHB1 BMPR1A PKMYT1 MAP2K1 EIF3L CCNB1 EEF1G NQO2 TRRAP CHUK CDK12 SERPINB2 TPR STK3 ULK1 GRAMD1A MAP2K6 ACVR2B ERBB4 ANKRD54 CDK13 ELOB TCP1 CTPS1 PCBP1 RAB1A EML4 XPO7 MAPK9 VCP PRKDC PIM3 AFF4 NUP160 CDK17 HIPK2 XPO4 FN3KRP BMPR2 MAPK3 CDK16 LYN YWHAZ YWHAG PDXK PKN2 OSBPL3 HADHB IRAK1 AP2A1 AXL INSR CSNK2A1 FN3K FGR CDK10 LDHB GSK3B RIPK4 YWHAE MAP2K5 TAB1 RPS6KA2 LTN1 DCTN2 VIM CSF1R SPTBN1 ERN1 EPHB6 ABL1 NTRK1 VAC14 PHKB CCNH GART PIKFYVE EPHA7 HSPA8 CLK1 PHB1 AP2S1 JAK1 TNPO3 MDH2 RBL1 STK11 MTREX MYH9 CARS1 DYRK1A CSE1L TESK2 MAPK7 MNAT1 PAK4 MAP3K9 STK38 CSNK2B CBR1 CDC27 MKNK2 CAMK2D GSK3A NCBP1 DDB1 LONP1 PPP2R1A RANBP2 MAP3K4 PRKCA MASTL TESK1 UTRN NEK6 NUAK1 SEC63 PIM1 CDK18 ADRM1 PGK1 DCK STK17B CSNK1A1 SLK PRKAR2B LIMK2 PRKAG2 TEC C2CD5 PRKCB RTL1 IPO7 PHB2 PSMD13 CAMK2G MARK3 NEK9 PSMD3 ADCK1 PIP4K2C KPNB1 MAPK14 BRAF STK39 ATP5PB MAP3K7 LATS2 EEF1E1 RIPK1 CKAP4 BCR HSPA9 HSPH1 DDOST CDK2 BUB1 RNASEL MBD3 YES1 AKT1 MKNK1 TGFBR2 MAP2K2 RANGAP1 ROCK2 PKN3 PHKG2 MAP3K15 CDK5 PLK1 COQ8A CAMKK2 NEK3 FGFR2 KDR OXSR1 DDX17 NEFM FECH ACTC1 TIMM50 ALDH1A2 SLC39A1 ATIC DCTPP1 EIF3C RPS19 CCT8 PTK2B TNK1 PXN STK38L AP2B1 MELK SYK MAP4K4 STK35 NRK MERTK AFF1 PRKCQ FLNA SMARCE1 MAP3K2 GAPVD1 NEK1 GRB2 AURKA ATP5PO PRKD3 IPO4 RPS6KA6 LMNA TP53RK ACAD10 SLC25A3 PRKAB2 CYP11A1 MAPKAPK5 MAP3K3 HIPK1 GAK ATP5F1A EIF2AK2 STK17A EPHB2 ATP5F1C TNK2 TNIK STK33 USP9X CSNK1G3 HCK RBBP4 UBR4 CLTC RPN1 DYNC1H1 TANK TECR ACLY F13A1 MET NCAPG PSMC1 RPS6KA1 VDAC2 ATM TEK INCENP MARK4 PPP4R2 MAP3K5 IKBKB COPB1 MAP4K2 PLK4 SFPQ AZI2 PSMA1 TUBA1A COPA SLC25A5 EPHA3 COQ8B SPTAN1 ECH1 ANXA1 RPS6KA5 DDR1 AKT2 CAPZA2 IKBKG PABPC4 PTGES2 NEK7 CSNK2A2 PRKCZ CLK2 PRKD2 NLK EIF3J TYRO3 SIK2 ULK3 RPS14 MAP3K10 SEC61A1 GCN1 PPP1CA EIF2AK1 HSPA1A FIBP EIF3H HDAC2 FN1 EGFR ALDH1B1 MINK1 SLC2A1 MAP3K1 ARAF GLUL IRAK3 EPHA2 EPB41L3 NQO1 MAP3K11 FLNB CDKL5 KIT ALDH1A1 PDIK1L SNRK FER STRADA TGM2 ISOC2 NEFL ISOC1 DDR2 LATS1 RIOK2 NEK2 AURKB CSTF3 PIM2 PRKCD ACVR1 MARK1 CDK7 ACAD11 RPS6KA3 STK4 TRIM28 BRD4 EPHA5 IPO5 TBK1 CDK14 KSR1 STK16 MLLT1 CDC37 MAP4K3 FGFR1 MYLK IGF1R SMC2 PRKG1 PRKAA2 PKN1 CDC42BPB BMPR1B APRT MAPK8 ACVR1B TUBB FGFR3 MYLK3 ITK XPO1 DAPK1 RPL11 ADCK5 RRBP1 PTK2 FES ATP1A1 SF3B3 PIP4K2B MED23 HSD17B4 FRK CSNK1D IMMT STK10 DARS1 KHSRP RPS3 BTK A2M PDGFRB TAOK1 MAST3 KARS1 MAPKAPK3 TTK DNAJC10 FASN SLC30A7 SGK3 FYN DSTYK PRKAB1 MAP3K6 MAP2K3 PIK3R4 MAPK1 CDC7 HDAC1 LARS1 TRAF2 BRSK2 AP2A2 TYK2 CHEK2 PIK3C3 PIP4K2A DDX20 TNPO1 TAOK2 CHEK1 CCNT1 EPRS1 HSPA5 GCDH DAPK3 FLNC TJP1 ALDH2 SRC PTGR1 EIF3B BUB3 CAMKK1 MAPK6 MARK2 FIG4 XPO5 ABL2 MAP4K5 TGFBR1 BMP2K PRKAG1 LDHA PRKACA HADHA HNRNPK IRAK4 EIF3I JAK2 LIMK1 IGF2BP3 DLAT CCNT2 CCT2 FLT4 RIPK2 PRKD1 BMX MAP2K4 EIF2AK4 PRDX1 TLN1 CAMK2B PUF60 HSPA4 RPS6KB1 ILK SF3B2 WNK1 EPHA4 MAP3K20 EPHB4 CSNK1E CRKL IKBKE PRKX IARS1 ACVR2A LYPLA2 TLK2 TUBB4B MAPK11 ATP5F1B EPHA1 PSMA6 AP2M1 TBKBP1 DCAF7 COXFA4 CSK STOML2 SART3 WEE1 EPHB3 AAK1 RPS6KA4

Column: NIHMS78109-supplement-Dataset_1.xls-Table4-Unnamed_1
Genes (1102): P3H4 IMMT AURKC EIF4G1 MCM7 EPHB4 STS SH2D2A IQGAP2 LIMK1 HDAC6 DYNLL1 KDELR1 RPN2 KIT BMPR1A PPIH CLPB GRB2 VCP USP9X SRSF1 EIF3L ACVR2B TMEM41B STK17B FGFR1 NEK1 LARS1 CDK16 GGH TUBB6 EPHB2 RPS6KB1 CDK10 FADS1 SF3B1 RACK1 CCT3 CAPN1 RANBP2 CCNB1 GNB1L SACK1D SERPINB9 FLOT2 EPHB1 SEC63 G6PD CLK2 CABLES2 PSMD6 CHEK2 MAPK7 ERGIC1 TGFBR1 CDS1 NCAPG2 YWHAE RPL12 TFRC MYO1B ADCK1 RARS2 CAMK2D PRKAG1 ABL2 PSTPIP2 YWHAQ RPS20 SEC16A PPA1 ACLY DNAJC10 AIFM1 MROH1 TTC14 ALDH1A2 MAP3K1 CHUK PSMC1 PIM3 MAP3K5 SKP1 MAP3K2 PDXK SLC25A5 RPS6KA1 ALDH2 SMC1A AURKB AP2A1 CPSF6 EPHA6 HSD11B2 HCLS1 MPP1 HSPA1A CTPS1 TMEM184C RPS28 RER1 BZW2 SDHA ELOVL5 STK16 DCN GSTO1 ERN1 STK17A CSNK1D SDHB CCNT2 LNPK DCTPP1 TGFBI PRMT5 FGR CCT8 TIAL1 AIP TRAM1 TMEM87A FASTKD5 VTN FECH TUBGCP3 SLC1A5 TELO2 MBOAT7 ESYT1 NOLC1 BOLA2 CAMKK2 CORO1C CERS2 MAP4K1 NF1 RBBP4 MIF MAPK8 LPCAT3 LPCAT1 RPL11 NUMA1 GLUD1 CSTB STK24 ATAD3A ALDH18A1 DYNC1H1 SPTLC1 PBK COMT PSMD8 TBK1 RPS13 GPD2 CPOX PRKAB1 DARS1 CCNE2 SEC23B PSMD11 A2M GANAB RSU1 STK33 BECN1 BIRC2 CSNK2B TGM2 WDR44 BRAF CCNB2 MCM3 INPPL1 ARL1 TCP1 AP2M1 RFT1 FARSB FIBP IPO13 AGT TPPP3 NEK2 ATP5PB TNK2 CCT4 LMBRD2 PSMA4 CSNK1A1 EPHA4 ANAPC5 TEC FGF2 CTSC ATP5F1C SYK RASA1 CDKL5 MARK2 HADHB UBR4 BIRC6 DDX17 ATP6V1H AGPS RIPK3 TNK1 KCTD7 MARK3 BRD4 SIK2 TRIM59 IRAK1 PCBP1 BTK PIK3R4 CTSB TMEM43 MST1R LYN NEK3 PPT1 EIF3E ANAPC10 PRKD3 PRKAB2 ACOX1 HUWE1 MAP2K6 SRC HERC2 PTK2B TP53RK STK4 PLG CNN2 EPHA1 TXNRD1 CDK5 AUP1 MMS19 F13A1 COPG2 ARFGEF2 DDX5 SLK NUP155 TUBA4A HSPA5 INCENP CDC42BPB TPR HSDL2 MARK4 DDB1 AURKA LTN1 TRIM28 PIGM SPCS2 IKBKE MERTK EPHA3 TUBGCP2 CHCHD3 BSG FGA GEMIN4 USP7 PKN3 PTDSS2 BZW1 TNIK FASN RAB7A SMPD4 RTN4 CAPZB DCTD TGFB1I1 TTC27 PRDX4 TAOK3 GSR PCMT1 PIGU FZR1 SLC35E1 SLC2A1 MAPK11 AGPAT4 ZW10 PRKDC ELOVL1 CCT6A CDK2 BASP1 MYH10 CAMKK1 CEP192 TPRKB FN3K TNPO2 ATG13 MET SF3A3 IRAK4 GPHRA PRKCQ COG5 MINK1 TIMM10 RPS5 YWHAG COG6 LYPLA2 YIPF3 STOML2 PIGK CERS5 MAP2K2 NUP160 CLTC ATP5F1E PDIK1L MED12 UGGT1 HMGCL DOCK2 PDGFRA HIPK3 ACADVL SAMM50 CRKL ACADM PDE10A DPM1 UTRN TIMM50 SLC5A6 MAP1B CDC37 EEF1B2 TEX264 SLC33A1 PCGF3 VIM PI4K2A STRADA HEATR1 FLOT1 YWHAB TYK2 MAP4K3 FAR1 RANBP6 GSK3B CCNH CHEK1 DSTYK RBL1 CDK9 KNG1 EPRS1 CTSD PLEC C2CD5 SRPRB RAB11B ARAP3 PDCD6IP RPS6KA5 PPP4C TMEM41A EPHA5 STK35 MAPK15 OPA1 MAPKAPK5 NEK7 PPP4R3A PLK1 CCNK CBR1 DNAJA2 OSGEP ISG15 SLC7A5 PDS5A CLPTM1L DAD1 PRDX3 SRI RNF139 LMBR1 P3H3 GSK3A COQ8A EIF3K MNAT1 TF SF3B6 HSD17B1 MDN1 PSMA7 FNTA ELOVL6 TMX3 ALDH1B1 LRRC59 EEF1G MAP2K3 CILK1 SLC25A17 NUAK1 MTREX ALG1 EPHB3 POLR2B SUB1 STK39 TMEM33 ALG8 PSMD3 DCAF7 BCR PHKB HDAC10 CSK RNF121 BCAP31 SYVN1 RPS12 CALCOCO2 RPL30 TSPO PIGS TGFBR2 VKORC1L1 PPP1CB HNRNPF HSPA2 ERP44 UBTF AKT2 RNF169 HIPK2 MAGEC1 LPCAT2 AZI2 RB1CC1 MAP3K20 JAK1 ACVR2A SLC35F2 STK10 MAPK6 CREBBP RUVBL2 HACD2 HSD17B12 YIPF4 SLC38A1 AKT1 SNRPD3 INTS5 EFCAB14 PTK2 DNPEP CPVL PRKD2 EPB41L2 KARS1 MAPK9 ZWILCH AGK PRKD1 PSMD1 SIGMAR1 NEK9 XPO6 PIKFYVE NUCLEOLIN PFKP SLC16A1 CANX GNB1 SEC24A RBBP7 MCM4 ANAPC7 MAPK14 HNRNPM OGDH FASTKD1 MAPK3 IPO9 STK38L TARDBP FYN PRPF19 NUP205 MYH11 CDC42BPG CSRP2 MPDU1 CDIPT AP1B1 ALDH1A1 YWHAH TARBP1 CYP11A1 C4B RPSA DGAT1 HADHA SIRT3 ESYT2 PEX1 TTI1 PHGDH ATP2A2 PRKACA GALC EEF1E1 ACAD10 PDGFRB ANAPC2 EIF3C ISOC1 COG2 RHAG MAP2K4 PSMC4 TMEM147 RAB5C KPNB1 ATM DYRK1A ERLIN2 USP34 TTK DHX15 EIF3B SLC25A4 PSMB6 BCAT1 GART HPGD AAK1 GBE1 HSPA4 MAP3K15 VDAC2 CSE1L TFG PKN2 CDK18 SAV1 CDC16 MAP3K6 SMC2 RAB2A MYLK3 AXL PPP2R1A PRKAA1 PARP16 S100A11 BRSK1 MAP4K5 ACVR1B RPS27L BMX FLNC PHB1 DLAT EMD LATS2 MLLT1 ANKRD54 CIP2A SPTBN1 TRIM25 PKMYT1 TANK SEC22B RAN PPP6R1 IPO4 TAOK2 XPO4 FAM117B GPAA1 FN3KRP ALG10 PRAME MARK1 FANCD2 OSBPL3 CCNE1 RPL7 SLC25A11 IPO11 EI24 ACTC1 TEK CARM1 NEK6 HSPA9 HNRNPC KLHL23 ACVR1 RPLP2 SLC16A3 PIM1 ATP5PD GPAT4 MAP4K2 PHB2 DAPK1 FES ERBB4 GTF2H4 TM9SF3 PSMC2 MYO1D LIMK2 UBASH3B PPP6R3 ILK GAK ERAP1 EDC4 ARFGEF1 MKNK2 PSMC5 TK1 NEFL PHF5A EIF2AK1 NUP93 JAK2 APOB MED23 EIF3I MYADM XRCC5 AIMP1 SPTAN1 CSNK2A2 TNS2 SNRPB ANXA1 EPHA7 XPO7 CIT HSPH1 SKP2 SPR DDOST ACAD11 IPMK CAND1 NCK2 RPL10A PABPC1 ADCK5 PSMD2 HEBP1 KPNA2 PPP6C RNASEL PRKCB CDC7 SNRPD2 KSR1 SLC7A11 SLC39A1 FIG4 GCDH MAP2K5 CNOT1 TLK2 SLC25A6 CDK13 ANKRD28 PCGF5 CARS1 ECPAS MED24 SMARCC2 ABL1 GLUL PRKCD RAB21 SART3 RIPK2 NME4 CCNC CSH1 RIF1 ITGB1 NQO2 PTDSS1 ABCD3 CDC23 GAPVD1 CDC42BPA ZMYM1 REPS1 RCC2 FGFR3 GSN SERINC1 SPNS1 MAP2K1 DNAAF5 MAD2L1 U2AF2 RPS6KA4 ATP5F1B PRKG1 LRRK2 COPB1 RB1 ANAPC4 NUDT18 SEC61A1 SGK3 ALDH9A1 CALM1 TMED10 SSBP1 S100P TROAP TESK2 AP2S1 PLK4 CDC73 MAPK10 MLST8 NSF LNPEP SNX6 BMP2K FAM117A ALG3 AP2B1 SEC24C MKNK1 BRSK2 PAK4 PRKX MCCC2 LCP2 SLC25A3 DNAJA3 DNM1L AP2A2 EPG5 TXLNA CMBL CDS2 EEF1A1 SLC7A1 ANXA2 CTDSPL2 EPHA2 PHKA1 LASP1 RPS15A CCNT1 PFKL IQGAP1 COG1 DHCR24 CAD TYRO3 SLC5A3 ANAPC1 DECR2 PIM2 TUBB FBRS TAB1 SLC30A7 COL14A1 AFF4 FARSA DDR1 RAB10 CDK7 CDC27 PDLIM5 TRAF2 EPHX2 EGFR CDK17 INTS1 HNRNPH1 AGPAT2 SIK1 RPL38 CAMK2G BUB3 DYNC1LI1 KDR PTGES2 CLTA HSD17B4 STT3B DHRS4 PIP4K2B RPS6KA3 BUB1 ULK1 PSMB3 PPP4R2 PCID2 MYLK AFG3L2 ERLIN1 IKBKB RASSF5 WLS TNPO3 ARL6IP5 ATP1A1 SLC39A14 MELK RPS19 BAX IRAK3 CYFIP1 SERPINB2 VDAC1 CDC42 TBKBP1 FRK ACTL6A FLT4 PPP2CA SEC24B PCBP2 DYRK1B PDE12 HSD3B1 HSPB1 IARS1 MOB1A XPO1 OSBPL8 HDAC1 PHKG2 CSNK1G1 HIPK1 PI4KA RASSF1 RUVBL1 BAG2 RALBP1 HAT1 PLD3 ULK3 BMPR1B PRMT1 RIOK2 RARS1 LGALS3BP KHSRP PUF60 EFTUD2 NUDT21 NT5DC2 HACL2 KL EML1 VARS1 ECH1 DDX41 RAB2B TRRAP TMEM161B VMP1 THADA LAGE3 NAP1L1 CLK1 YWHAZ SEC13 PSME3 AHCY IKBKG ACACA IPO5 TMEM109 HSPA8 TM9SF1 IDH1 AK2 NTRK1 PIP4K2A KDELR2 PRKAG2 LATS1 NIPSNAP1 INSR SARAF IGF2R COPB2 YES1 IPO8 AIMP2 PRKCZ SHC1 RPS6KA2 MYO1C LONP1 STK3 MAP3K4 MGST3 PXN MAP3K3 RRBP1 PRKAA2 ARCN1 SACK1B COXFA4 HM13 ADK HAX1 SERPINH1 NUP188 FANCI TUBB2B TFAM PHKA2 RPS6KA6 HCK MON2 EIF2AK4 TMEM161A RPN1 TESK1 FLAD1 RIPK4 SURF4 MAP4K4 CKAP4 DDX20 VAC14 CSNK1E STK38 PSMA1 EIF3J PTGR1 RING1 PRPF8 TBC1D15 PPP6R2 SACK1A VDAC3 CHERP PRKAR2A PSMC3 DLST PKN1 ATR AFF1 MAP3K11 TNPO1 RPS4X SERPINB1 IGF1R TRIP13 NEFM PRKCA XPO5 XRCC6 PIP4K2C SNX24 SERPINB6 SLC43A3 LYPLA1 CCT2 RPS10 MYH9 AIG1 STT3A HSD17B10 DCD TMEM209 RTL1 CCNQ CSF1R MSH6 XPOT HNRNPK UBE3C RINT1 DDR2 CSNK2A1 IDH2 OXSR1 MAP3K7 ISOC2 PRDX1 KTN1 YIF1B ARPC2 CAMK2B KNTC1 COPS5 PRG2 ACVRL1 RNF2 UHMK1 EEF1D FDFT1 GRAMD1A SLC43A2 FGFR2 PARS2 COPA DYNC1I2 PEF1 VAMP7 HACD3 SF3A1 NUP210 SCFD1 TECR RAB14 NLK BMPR2 RCE1 ATP5F1A RPS17 TMX1 COG7 DUT FER ARAF FN1 PDPK1 PIK3C3 DHCR7 IPO7 PTPN18 CCNA2 RPS3 FLNA AHNAK CDK12 ATP2A3 TMEM120A HSP90AB1 SF3B3 MAST2 AGL COQ8B PIGT STK11 CYP19A1 ELOB TUBA1A STAT5A ATP5F1D WEE1 HMMR TCOF1 SOAT1 DDX3X GGCX EXOC2 NCKAP1 ATP5PO EIF3H CBS RAB1A EML4 MAPK1 PPP2R2A RABL3 RPS14 NQO1 ERCC2 CAB39 PRKAR1A MAST3 PXMP4 DCK CAPZA1 PDCD6 SNRNP200 GCN1 DCXR
